Paper: PMC7994529
Gene lists read by software from the paper's tables and supplementary files (Rummagene). Names were converted to human gene symbols, whatever the organism studied; row order is not kept.

Column: Table_1.docx-1-Cholesterol_Medications
Caption: by the Sanford Chip and their associations with medications and disease are summarized in **Supplementary Tables 1**  Summary of pharmacogenomic variants and medically actionable predispositions that are targeted by the Sanford Chip  Click here for additional data file
Genes (7): IFNL3 CYP2D6 TPMT CYP3A5 SLCO1B1 CYP2C9 CYP2C19

Column: fgene-12-626845.nxml--Gene
Caption: for MAPs have been identified with an autosomal dominant disease predisposition, as summarized in **Table 1**  Frequency of pathogenic and likely pathogenic variants in genes screened for medically actionable predispositions (MAPs)MYBPC3TNNT2MYH7DSC2DSG2DSPGLALMNAMYL2PKP2TNNI3BRCA1BRCA2TP53APOBLDLRMSH6PMS2MLH1MSH2KCNQ1SCN5AKCNH2RYR1CACNA1SSDHBSDHCCOL3A1TGFBR2
Genes (29): MYH7 SDHB MSH6 LMNA TGFBR2 MYBPC3 MYL2 GLA COL3A1 LDLR TP53 SCN5A APOB TNNT2 BRCA1 KCNQ1 RYR1 DSG2 DSC2 MSH2 MLH1 KCNH2 PKP2 TNNI3 CACNA1S DSP BRCA2 SDHC PMS2
